Paper: PMC8131581
Gene lists read by software from the paper's tables and supplementary files (Rummagene). Names were converted to human gene symbols, whatever the organism studied; row order is not kept.

Column: mmc6.xlsx-Sheet1-EntrezGeneSymbol
Caption: we identified a large common secretome signature within the AML cohort (Tables S4 and **S5**)  Table S5. Protein array raw normalized data, related to STAR Methods
Genes (1219): A2M, ABL1, ABL2, ACAN, ACE2, ACP1, ACP5, ACVR1B, ACVRL1, ACY1, ADAM12, ADAM9, ADAMTS1, ADAMTS13, ADAMTS15, ADAMTS4, ADAMTS5, ADCYAP1, ADGRE2, ADGRG5, ADIPOQ, ADM, ADSL, AFM, AFP, AGER, AGR2, AGRP, AGT, AHSG, AIF1, AIMP1, AIP, AK1, AKR1A1, AKR7A2, AKT2, ALB, ALCAM, ALDOA, AMH, AMIGO2, AMN, ANG, ANGPT1, ANGPT2, ANGPT4, ANGPTL3, ANGPTL4, ANK2, ANP32B, ANXA1, ANXA2, ANXA5, ANXA6, APCS, APOA1, APOB, APOD, APOE, APOL1, APOM, APP, AREG, ARG1, ARID3A, ARPP19, ARSA, ARSB, ARTN, ASAH2, ASGR1, ATP5F1B, ATP5PO, AURKA, AURKB, AZU1, B2M, BAD, BCAM, BCAN, BCAR3, BCL2, BCL2A1, BCL2L1, BCL2L2, BCL6, BDNF, BGLAP, BGN, BID, BIRC3, BIRC5, BIRC7, BMP1, BMP10, BMP6, BMP7, BMPER, BMPR1A, BMPR2, BMX, BOC, BPI, BRF1, BSG, BST1, BTC, BTK, C1QBP, C1R, C2, C3, C5, C6, C7, C9, CA1, CA10, CA13, CA2, CA3, CA4, CA6, CA7, CA9, CADM1, CADM3, CALR, CAMK1, CAMK1D, CAMK2A, CAMK2B, CAMK2D, CAMKK1, CAPG, CASP10, CASP2, CASP3, CAST, CAT, CBX5, CCDC80, CCL1, CCL11, CCL13, CCL14, CCL15, CCL16, CCL17, CCL18, CCL19, CCL2, CCL20, CCL21, CCL22, CCL23, CCL24, CCL25, CCL26, CCL27, CCL28, CCL3, CCL3L1, CCL4L1, CCL5, CCL7, CCL8, CCN2, CCN4, CCN6, CCNB1, CD109, CD163, CD177, CD200, CD200R1, CD207, CD209, CD22, CD226, CD244, CD27, CD274, CD300C, CD33, CD36, CD38, CD4, CD40LG, CD47, CD48, CD55, CD59, CD5L, CD63, CD70, CD80, CD83, CD84, CD86, CD93, CDC37, CDC42BPB, CDH1, CDH12, CDH15, CDH2, CDH3, CDH5, CDH6, CDKN1B, CDNF, CDON, CEBPB, CFB, CFC1, CFD, CFH, CFHR5, CFI, CFL1, CFP, CHEK1, CHEK2, CHGA, CHI3L1, CHIT1, CHKB, CHL1, CHRDL1, CHST15, CHST2, CHST6, CKAP2, CKB, CKM, CLC, CLEC11A, CLEC1B, CLEC4M, CLEC7A, CLIC1, CLU, CMA1, CMPK1, CNDP1, CNDP2, CNTF, CNTFR, CNTN1, CNTN2, CNTN4, CNTN5, COL18A1, COL23A1, COL8A1, COLEC11, COLEC12, COMMD7, COTL1, CPB2, CPE, CPNE1, CRELD1, CRIPTO, CRISP3, CRK, CRLF2, CRP, CRTAM, CRYZL1, CSF1, CSF1R, CSF2, CSF3, CSF3R, CSK, CSNK2A1, CSRP3, CST1, CST2, CST3, CST4, CST5, CST6, CST7, CTF1, CTLA4, CTSA, CTSB, CTSC, CTSD, CTSE, CTSF, CTSG, CTSH, CTSS, CTSV, CTSZ, CX3CL1, CXCL1, CXCL10, CXCL11, CXCL12, CXCL13, CXCL16, CXCL5, CXCL6, CXCL8, CXCL9, CYCS, CYP3A4, DAPK2, DBNL, DCN, DCTN2, DCTPP1, DDC, DDR1, DDR2, DDX19B, DHH, DIABLO, DKK1, DKK3, DKK4, DKKL1, DLL1, DLL4, DNAJB1, DNAJC19, DPP7, DPT, DSC2, DSC3, DSCAM, DSG1, DUSP3, DYNLL1, DYNLRB1, DYRK3, ECE1, ECM1, EDA, EDA2R, EDAR, EEF1B2, EFEMP1, EFNA2, EFNA3, EFNA4, EFNA5, EFNB1, EFNB2, EFNB3, EGF, EGFR, EHMT2, EIF4A3, EIF4EBP2, EIF4G2, EIF4H, EIF5, EIF5A, ELANE, ENG, ENO1, ENO2, ENPP7, ENTPD1, ENTPD3, ENTPD5, EPB41, EPHA1, EPHA10, EPHA2, EPHA3, EPHA5, EPHB2, EPHB4, EPHB6, EPO, EPOR, EPS15L1, ERAP1, ERBB2, ERBB3, ERBB4, EREG, ERP29, ESAM, ESD, ESM1, ESR1, ETHE1, F10, F11, F2, F3, F5, F7, F9, FABP1, FABP3, FABP5, FAM107A, FAM107B, FAM3B, FAM3D, FAP, FAS, FASLG, FCAR, FCER2, FCGR1A, FCGR2A, FCGR2B, FCGR3B, FCN1, FCN2, FCN3, FCRL3, FER, FETUB, FGF1, FGF10, FGF12, FGF16, FGF17, FGF18, FGF19, FGF2, FGF20, FGF23, FGF4, FGF5, FGF6, FGF7, FGF8, FGF9, FGFR1, FGFR2, FGFR3, FGFR4, FGG, FGR, FLRT1, FLRT2, FLRT3, FLT3, FLT3LG, FLT4, FN1, FOLH1, FRZB, FST, FSTL1, FSTL3, FTCD, FUT3, FUT5, FYN, GAPDH, GAS1, GCG, GCKR, GDF11, GDF15, GDF2, GDF5, GDF9, GDI2, GDNF, GFAP, GFRA1, GFRA2, GFRA3, GH1, GHR, GHRL, GNLY, GNS, GOT1, GP1BA, GP6, GPC2, GPC3, GPC5, GPC6, GPD1, GPI, GPNMB, GPT, GRAP2, GRB2, GREM1, GRK2, GRN, GRP, GSN, GSTA3, GSTP1, GZMA, GZMB, GZMH, H1-2, H2AC25, H2AZ1, H2BC21, H3C1, HAAO, HAMP, HAPLN1, HAT1, HAVCR2, HBEGF, HCK, HDAC8, HDGFL2, HEMK2, HGF, HGFAC, HHLA2, HIBADH, HIF1A, HINT1, HIPK3, HJV, HK1, HK2, HMGB1, HMGCR, HMGN1, HMOX2, HNRNPA2B1, HNRNPAB, HNRNPK, HP, HPGD, HPX, HRG, HS6ST1, HSD17B1, HSD17B10, HSP90AB1, HSPA1A, HSPA8, HSPB1, HSPD1, HTRA2, IBSP, ICAM1, ICAM2, ICAM3, ICAM5, ICOS, ICOSLG, IDE, IDS, IDUA, IFNA10, IFNA2, IFNA7, IFNAR1, IFNB1, IFNG, IFNGR1, IFNGR2, IFNL1, IFNL2, IGF1, IGF1R, IGF2R, IGFBP1, IGFBP2, IGFBP3, IGFBP4, IGFBP5, IGFBP6, IGFBP7, IL10, IL10RA, IL10RB, IL11, IL12RB1, IL12RB2, IL13, IL13RA1, IL15RA, IL16, IL17A, IL17B, IL17D, IL17F, IL17RA, IL17RB, IL17RC, IL17RD, IL18BP, IL18R1, IL18RAP, IL19, IL1A, IL1B, IL1R1, IL1R2, IL1RAP, IL1RAPL2, IL1RN, IL2, IL20, IL20RA, IL22, IL22RA1, IL22RA2, IL23R, IL24, IL25, IL27RA, IL2RA, IL2RG, IL3, IL33R, IL34, IL36A, IL36B, IL36R, IL37, IL3RA, IL4, IL4R, IL5, IL5RA, IL6, IL6R, IL6ST, IL7, IL7R, IL9, IMPDH1, IMPDH2, ING1, INHBA, INS, INSR, IRF1, ISG15, ISLR2, ITIH4, JAG1, JAG2, JAK2, JAM2, JAM3, JAML, JUN, KAT6A, KDR, KEAP1, KIF23, KIR2DL4, KIR3DL2, KIR3DS1, KIRREL3, KIT, KLK11, KLK12, KLK13, KLK14, KLK3, KLK4, KLK5, KLK6, KLK7, KLK8, KLKB1, KLRF1, KLRK1, KNG1, KPNA2, KPNB1, KRAS, KREMEN2, KRT18, KYNU, L1CAM, LAG3, LAYN, LBP, LCK, LCMT1, LCN2, LCORL, LDHB, LDLR, LEP, LEPR, LGALS2, LGALS3, LGALS3BP, LGALS4, LGALS7, LGALS8, LGALS9, LGMN, LIFR, LILRB1, LILRB2, LIN7B, LMAN2, LMNB1, LPO, LRIG3, LRP1, LRP1B, LRP8, LRPAP1, LRRK2, LRRTM1, LRRTM3, LSAMP, LTA, LTA4H, LTBP4, LTBR, LTF, LUM, LY86, LY9, LYN, LYPD3, LYVE1, LYZ, MAP2K1, MAP2K2, MAP2K3, MAP2K4, MAPK1, MAPK11, MAPK12, MAPK13, MAPK14, MAPK3, MAPK8, MAPK9, MAPKAPK2, MAPKAPK3, MAPKAPK5, MAPT, MASP1, MATK, MATN2, MATN3, MB, MBD4, MBL2, MCL1, MDH1, MDK, MDM2, MED1, MEPE, MET, METAP1, METAP2, MFGE8, MFRP, MIA, MICA, MICB, MIF, MMEL1, MMP1, MMP10, MMP12, MMP13, MMP14, MMP16, MMP17, MMP2, MMP3, MMP7, MMP8, MMP9, MPL, MPO, MRC1, MRC2, MSLN, MSN, MSR1, MST1, MST1R, MSTN, MUC1, MYBPC1, MYC, NAAA, NACA, NAGK, NAMPT, NANOG, NAPA, NBL1, NCAM1, NCK1, NCR1, NCR2, NCR3, NEGR1, NGF, NID1, NID2, NLGN4X, NME1, NME2, NMT1, NOG, NOTCH1, NOTCH2, NOTCH3, NPPA, NPPB, NR1D1, NR3C1, NRCAM, NRG1, NRG4, NRP1, NRXN1, NRXN3, NSFL1C, NTF3, NTF4, NTN1, NTN4, NTRK1, NTRK2, NTRK3, NUDCD3, NXPH1, OAS1, OCIAD1, OLFM4, OLR1, OMD, OPCML, OSM, P4HB, PA2G4, PAFAH1B2, PAK3, PAK5, PAK6, PAPPA, PARK7, PCNA, PCSK7, PCSK9, PDCD1LG2, PDE11A, PDE1A, PDE2A, PDE3A, PDE4D, PDE5A, PDE7A, PDE9A, PDGFA, PDGFB, PDGFC, PDGFRA, PDGFRB, PDIA3, PDK1, PDPK1, PDXK, PDXP, PEBP1, PECAM1, PES1, PEX5, PF4, PFDN5, PGAM1, PGD, PGF, PGK1, PGLYRP1, PGM1, PI3, PIANP, PIAS4, PIGR, PIK3CG, PIM1, PKM, PLA2G10, PLA2G1B, PLA2G2A, PLA2G2E, PLA2G5, PLA2G7, PLAT, PLAU, PLAUR, PLCG1, PLG, PLK1, PLXNB2, PLXNC1, POMC, PON1, POR, POSTN, PPA1, PPBP, PPIA, PPIB, PPID, PPIE, PPIF, PPP3R1, PPY, PRDX1, PRDX5, PRDX6, PRKACA, PRKCA, PRKCB, PRKCD, PRKCG, PRKCI, PRKCQ, PRKCZ, PRL, PRLR, PROC, PROK1, PROS1, PRSS1, PRSS2, PRSS22, PRSS27, PRSS3, PRTN3, PSMA1, PSMA2, PSMA6, PSMD7, PSME1, PSME3, PSPN, PTEN, PTGS2, PTH, PTHLH, PTK2, PTK6, PTN, PTPN1, PTPN11, PTPN2, PTPN6, PYY, RAC1, RAC3, RAD51, RAN, RARRES2, RASA1, RB1, RBM39, RBP4, REG1A, REG4, RELT, REN, RET, RETN, RGMA, RGMB, RNASEH1, RNF43, ROBO2, ROBO3, ROR1, RPS27A, RPS3, RPS3A, RPS6KA3, RPS6KA5, RPS7, RPSA, RSPO2, RSPO3, RSPO4, RTN4R, RXFP1, S100A12, S100A4, S100A6, S100A7, S100A9, SAA1, SBDS, SCARB2, SCARF1, SCARF2, SCGB2A1, SCT, SECTM1, SELE, SELL, SELP, SEMA3A, SEMA3E, SEMA5A, SEMA6A, SEMA6B, SERPINA1, SERPINA10, SERPINA3, SERPINA4, SERPINA5, SERPINA6, SERPINA7, SERPINC1, SERPIND1, SERPINE1, SERPINE2, SERPINF1, SERPINF2, SERPING1, SET, SEZ6L2, SFN, SFRP1, SFTPD, SGTA, SH2D1A, SHBG, SHC1, SHH, SIGLEC1, SIGLEC14, SIGLEC6, SIGLEC7, SIGLEC9, SIRPA, SIRT2, SKP1, SLAMF6, SLAMF7, SLC25A18, SLITRK1, SLITRK5, SLPI, SMAD2, SMAD3, SMOC1, SMPDL3A, SNAP25, SNCA, SNRPF, SNX4, SOD1, SOD2, SOD3, SORCS2, SOST, SPARC, SPARCL1, SPHK1, SPHK2, SPINT1, SPINT2, SPOCK1, SPOCK2, SPON1, SPP1, SPTAN1, SRC, SSRP1, SST, STAB2, STAT1, STAT3, STAT6, STC1, STIP1, STK16, STK17B, STUB1, STX1A, SUMO3, SYNCRIP, TACSTD2, TAGLN2, TBK1, TBP, TEC, TEK, TF, TFF1, TFF2, TFF3, TFPI, TG, TGFB1, TGFB2, TGFB3, TGFBI, TGFBR2, TGFBR3, TGM3, THBS1, THBS2, THBS4, THPO, TIE1, TIMP1, TIMP2, TIMP3, TK1, TKT, TLR2, TLR4, TMPRSS15, TNC, TNF, TNFAIP6, TNFRSF10A, TNFRSF10B, TNFRSF10D, TNFRSF11A, TNFRSF11B, TNFRSF12A, TNFRSF13B, TNFRSF13C, TNFRSF14, TNFRSF17, TNFRSF18, TNFRSF19, TNFRSF1A, TNFRSF1B, TNFRSF21, TNFRSF4, TNFRSF6B, TNFRSF8, TNFRSF9, TNFSF11, TNFSF12, TNFSF13B, TNFSF14, TNFSF15, TNFSF18, TNFSF4, TNFSF8, TNFSF9, TNNI2, TNNI3, TNNT2, TOP1, TP53, TPI1, TPM1, TPM2, TPM4, TPO, TPSB2, TPSG1, TPT1, TSLP, TXNDC12, TYK2, TYMS, TYRO3, UBB, UBC, UBE2G2, UBE2I, UBE2L3, UBE2N, UCHL1, UFC1, UFM1, ULBP1, ULBP2, ULBP3, UNC5C, UNC5D, USP25, VAV1, VCAM1, VEGFA, VEGFC, VEGFD, VIP, VSIR, VTA1, VTN, VWF, WFIKKN1, WFIKKN2, WIF1, WNK3, WNT7A, XCL1, XPNPEP1, XRCC6, YES1, YWHAB, YWHAE, YWHAQ, YWHAZ, ZAP70, ZNRF3

Column: mmc5.xlsx-tables5-Gene
Caption: 5B; Table 1, we identified a large common secretome signature within the AML cohort (**Tables S4**)  Table S4. Differentially expressed proteins in the BM secretome upon AML engraftment, related to Figure 5Top deregulated proteins in the BM secretome upon human AML engraftment. Proteins validated by comparison with clinical data are depicted
Genes (684): A2M, ABL1, ABL2, ACE2, ACVR1B, ACVRL1, ACY1, ADAM12, ADAMTS13, ADAMTS4, ADCYAP1, ADGRE2, ADIPOQ, ADSL, AFP, AGER, AGR2, AGT, AHSG, AIF1, AKR7A2, ALB, ALCAM, AMH, AMN, ANG, ANGPT2, ANGPTL4, ANK2, ANXA1, APOA1, APOE, APP, AREG, ARG1, ARSA, ASGR1, ATP5F1B, ATP5PO, B2M, BAD, BCAN, BCAR3, BCL2L1, BGN, BID, BIRC7, BMP7, BMPR2, BOC, BRF1, BST1, C1QBP, C1R, C3, C5, C6, C9, CA1, CA10, CA13, CA2, CA4, CA6, CA7, CA9, CADM3, CAMK1, CAMK1D, CAMKK1, CAPG, CASP3, CAT, CBX5, CCDC80, CCL1, CCL11, CCL13, CCL14, CCL15, CCL17, CCL18, CCL19, CCL2, CCL20, CCL22, CCL23, CCL24, CCL25, CCL26, CCL28, CCL4L1, CCL5, CCL8, CCN2, CCN6, CD177, CD207, CD209, CD22, CD226, CD244, CD274, CD300C, CD33, CD40LG, CD47, CD48, CD59, CD63, CD70, CD86, CD93, CDH12, CDH15, CDH2, CDH3, CDH5, CDKN1B, CDNF, CEBPB, CFB, CFC1, CFH, CFHR5, CFL1, CFP, CHEK1, CHEK2, CHI3L1, CHKB, CHRDL1, CKAP2, CLEC11A, CLEC1B, CLEC7A, CMA1, CMPK1, CNDP1, CNDP2, COL18A1, COL8A1, COLEC11, CPB2, CPE, CPNE1, CRELD1, CRIPTO, CRISP3, CRK, CRLF2, CRTAM, CSF1R, CSF3, CSF3R, CSRP3, CST2, CST3, CST5, CST6, CTF1, CTSA, CTSB, CTSC, CTSE, CTSF, CTSG, CTSH, CTSS, CTSV, CTSZ, CX3CL1, CXCL11, CXCL12, CXCL13, CXCL5, CXCL6, CXCL9, CYCS, CYP3A4, DAPK2, DCTN2, DCTPP1, DDC, DDR1, DDR2, DHH, DIABLO, DKK1, DKK4, DKKL1, DLL1, DPT, DSC3, DSG1, DUSP3, DYNLL1, DYNLRB1, DYRK3, ECE1, ECM1, EDA, EDA2R, EDAR, EEF1B2, EFEMP1, EFNA2, EFNA4, EFNB1, EFNB2, EIF4EBP2, ELANE, ENG, ENO1, ENTPD1, ENTPD5, EPB41, EPHA2, EPHA5, EPHB2, EPHB4, EPOR, EPS15L1, ERAP1, ERBB4, EREG, ERP29, ESAM, ESD, F10, F11, F2, F3, F9, FABP1, FAM3D, FAS, FCER2, FCGR1A, FCGR2A, FCGR3B, FCN2, FCN3, FGF1, FGF12, FGF16, FGF19, FGF2, FGF23, FGF6, FGF7, FGF8, FGF9, FGFR1, FGFR4, FGG, FGR, FLRT1, FLRT2, FLRT3, FLT3, FN1, FST, FUT3, FYN, GAPDH, GAS1, GDF15, GDF5, GFAP, GFRA1, GFRA2, GH1, GNLY, GNS, GOT1, GPC2, GPC6, GPI, GRN, GRP, GSTP1, GZMA, GZMH, HAMP, HAT1, HCK, HHLA2, HIBADH, HIPK3, HK1, HMGB1, HMOX2, HNRNPAB, HNRNPK, HP, HPGD, HPX, HS6ST1, HSD17B1, HSD17B10, HSPA8, HSPB1, HTRA2, IBSP, ICAM2, ICAM3, ICOS, IDUA, IFNA2, IFNA7, IFNL1, IFNL2, IGF2R, IGFBP5, IGFBP6, IL10, IL10RA, IL13, IL15RA, IL17A, IL17B, IL17D, IL17RA, IL17RC, IL18R1, IL19, IL1A, IL1B, IL1R1, IL1R2, IL1RAPL2, IL20, IL22, IL23R, IL25, IL27RA, IL2RA, IL2RG, IL3, IL33R, IL34, IL37, IL3RA, IL4, IL4R, IL5, IL6R, IL6ST, IL7, IL9, IMPDH1, IMPDH2, ING1, INS, ISG15, ISLR2, ITIH4, JAG2, JAK2, JAM2, JAM3, JAML, JUN, KAT6A, KDR, KIR2DL4, KIR3DL2, KLK11, KLK12, KLK13, KLK14, KLK3, KLK5, KLKB1, KNG1, KPNA2, KREMEN2, KRT18, KYNU, L1CAM, LAG3, LBP, LCK, LCN2, LCORL, LDHB, LDLR, LEP, LEPR, LGALS3, LGALS3BP, LGALS4, LGALS7, LGALS8, LGALS9, LGMN, LIFR, LILRB1, LILRB2, LIN7B, LMAN2, LMNB1, LPO, LRIG3, LRPAP1, LRRK2, LRRTM1, LRRTM3, LSAMP, LTBP4, LTBR, LTF, LUM, LY86, LY9, LYN, LYPD3, LYZ, MAP2K1, MAP2K2, MAP2K4, MAPK1, MAPK11, MAPK3, MAPK9, MAPKAPK2, MAPKAPK5, MASP1, MATN2, MB, MBL2, MCL1, MDK, MDM2, MET, METAP2, MFGE8, MFRP, MIA, MICA, MICB, MIF, MMEL1, MMP1, MMP12, MMP16, MMP8, MPL, MPO, MRC1, MRC2, MSLN, MSR1, MST1, MST1R, MSTN, MUC1, MYC, NAAA, NAMPT, NANOG, NAPA, NBL1, NCK1, NCR1, NCR2, NLGN4X, NME2, NMT1, NOTCH1, NOTCH3, NRP1, NTF4, NTN1, NTRK1, NUDCD3, NXPH1, OAS1, OCIAD1, OPCML, P4HB, PAK3, PAK6, PAPPA, PCNA, PCSK7, PCSK9, PDCD1LG2, PDE1A, PDE2A, PDE3A, PDE4D, PDE5A, PDE9A, PDGFA, PDGFRA, PDXK, PDXP, PEBP1, PEX5, PF4, PFDN5, PGK1, PGM1, PKM, PLA2G2E, PLA2G7, PLCG1, PLG, PLXNB2, PLXNC1, POMC, PON1, POR, PPBP, PPIB, PPID, PPP3R1, PRDX5, PRDX6, PRKACA, PRKCA, PRKCB, PRKCG, PRKCQ, PRLR, PROC, PROK1, PROS1, PRSS1, PRSS2, PRSS22, PRSS27, PRSS3, PRTN3, PSMA2, PSME3, PSPN, PTGS2, PTK6, PTN, PTPN11, PTPN2, PYY, RAC3, RAD51, RARRES2, RASA1, RB1, RBP4, REN, RGMA, RNASEH1, RNF43, ROBO2, RPS3A, RPS6KA5, RPS7, RPSA, RSPO2, RTN4R, S100A6, S100A9, SBDS, SCARB2, SCARF1, SCGB2A1, SCT, SECTM1, SELL, SELP, SEMA3A, SEMA5A, SERPINA1, SERPINA3, SERPINA4, SERPINA6, SERPINA7, SERPIND1, SERPINE1, SERPINE2, SERPINF1, SERPINF2, SERPING1, SEZ6L2, SFN, SFRP1, SHC1, SHH, SIGLEC14, SIGLEC6, SIGLEC7, SIGLEC9, SIRT2, SKP1, SLAMF7, SLITRK1, SLITRK5, SLPI, SMAD3, SMOC1, SMPDL3A, SNAP25, SNCA, SNX4, SOD2, SOD3, SPARC, SPHK1, SPHK2, SPINT2, SPP1, SRC, SSRP1, STAT1, STAT3, STAT6, STK16, STUB1, STX1A, TACSTD2, TAGLN2, TEC, TEK, TF, TFF1, TFF2, TFF3, TFPI, TG, TGFB2, TGFBI, TGFBR2, TGFBR3, TGM3, THBS1, THBS2, THBS4, THPO, TIE1, TIMP1, TIMP3, TK1, TLR2, TLR4, TMPRSS15, TNC, TNFRSF10A, TNFRSF11A, TNFRSF11B, TNFRSF13B, TNFRSF13C, TNFRSF19, TNFRSF1A, TNFRSF8, TNFSF13B, TNFSF9, TNNI3, TNNT2, TP53, TPM1, TPO, TPSG1, TSLP, TYK2, TYRO3, UBE2L3, ULBP3, UNC5D, USP25, VEGFA, VEGFC, VIP, VWF, WFIKKN1, WIF1, WNT7A, XCL1, XPNPEP1, XRCC6, YWHAE, YWHAQ, ZAP70

Column: mmc5.xlsx-tables5-Celik
Genes (45): ANGPT2, CCL18, CCL23, CD93, CEBPB, CST5, CTSB, CXCL9, EFNA4, ENG, EPHA2, FAS, HAMP, HMGB1, IL18R1, IL1R1, LAG3, MAP2K1, METAP2, MICB, MMP8, NXPH1, PAK6, PDGFA, PKM, PPID, PRKCA, PTGS2, RAC3, S100A9, SBDS, SCARF1, SLITRK5, SLPI, SPARC, SRC, TFF1, TFF2, TFF3, TFPI, THBS1, THPO, TNFRSF19, TNFRSF1A, TYRO3

Column: mmc5.xlsx-tables5-Bloodpool
Genes (187): ABL2, ACVR1B, ACY1, ADAMTS13, ADIPOQ, AGER, AKR7A2, AMN, ANG, ANK2, APOA1, APP, ARSA, BCL2L1, BID, BIRC7, BMP7, C1R, CA7, CBX5, CCL24, CCL5, CCN6, CD47, CD48, CD70, CDH12, CDH3, CFB, CFL1, CFP, CHI3L1, CKAP2, CMA1, CPE, CPNE1, CRISP3, CST3, CST5, CTF1, CTSH, CTSV, CTSZ, CXCL5, CYCS, CYP3A4, DDC, DLL1, DSG1, DYNLRB1, DYRK3, ECM1, EDA, EDA2R, EFEMP1, EIF4EBP2, ENG, ENTPD5, EPHA5, EPOR, EREG, ERP29, ESAM, ESD, F10, FAS, FCER2, FGF1, FGF7, FGFR1, FLRT3, FN1, FUT3, GFRA1, GFRA2, GNLY, GPC2, GPI, GRN, GSTP1, GZMH, HAMP, HAT1, HSD17B10, HSPB1, IDUA, IL17B, IL17RA, IL19, IL1A, IL20, IL22, IL27RA, IL2RA, IL4, IL4R, IL5, IL6ST, INS, ISG15, ITIH4, JAK2, KAT6A, KDR, KLK13, KLK3, KLKB1, KNG1, LCN2, LDLR, LEPR, LGALS4, LGALS8, LGALS9, LILRB1, LPO, LRPAP1, LYN, MAP2K4, MAPK1, MAPKAPK2, MASP1, MDK, MDM2, MFGE8, MICB, MPL, MRC2, MST1, MST1R, NAPA, NCK1, OCIAD1, P4HB, PAK3, PAK6, PAPPA, PCSK9, PDCD1LG2, PDE3A, PDE5A, PDGFRA, PDXK, PEBP1, PFDN5, PLG, PLXNB2, POMC, POR, PRSS2, PSMA2, PTPN11, RASA1, ROBO2, RPS6KA5, S100A6, SCARF1, SCT, SEMA5A, SERPINA1, SERPINA4, SERPINF2, SHH, SIGLEC7, SIRT2, SLITRK5, SMPDL3A, SNAP25, SPHK1, SPINT2, SPP1, SSRP1, STK16, TG, TGFB2, TK1, TNFRSF10A, TNFRSF11A, TNFRSF11B, TNFRSF1A, TNFSF9, TYRO3, USP25, VIP, XCL1, XPNPEP1, YWHAE
